Gene lists read by software from the paper's tables and supplementary files (Rummagene). Names were converted to human gene symbols, whatever the organism studied; row order is not kept.

Genes (5): IL7 FGF2 BMP4 KITLG IL3
Column: fcell-08-577464.nxml--Cytokines
Caption: Anti-human antibodies for flow cytometry – see **Table 2**  Antibodies used for analysis of differentiation culturesCD34CD43CD45KDRCD7CD5CD8CD4CD8bCD56

Genes (9): NCAM1 CD5 CD8A CD4 CD7 KDR CD34 SPN PTPRC
Column: fcell-08-577464.nxml--Antigens
Caption: Anti-human antibodies for flow cytometry – see **Table 2**  Antibodies used for analysis of differentiation culturesCD34CD43CD45KDRCD7CD5CD8CD4CD8bCD56

Paper: PMC7606846
